Paper: PMC12474559
Gene lists read by software from the paper's tables and supplementary files (Rummagene). Names were converted to human gene symbols, whatever the organism studied; row order is not kept.

Column: FSN3-13-e71012-s002.docx-0-Parameter
Genes (7): BCL2, GPT, FTH1, BAX, SOD2, SLC7A11, IL6
